Gene lists read by software from the paper's tables and supplementary files (Rummagene). Names were converted to human gene symbols, whatever the organism studied; row order is not kept.

Genes (30): ANK2, ANK3, ANKS1B, APOE, CADM2, CDH2, CNTN1, CNTN6, CNTNAP4, CTNNA3, CTNND2, DLG2, ERBB4, FHIT, GPM6A, GRID2, LRP1B, LSAMP, NKAIN2, NRXN3, OPCML, PCDH9, PDE4B, PRKACB, PTPRD, RBFOX1, SLC24A2, SLIT2, SPOCK3, WWOX
Column: nihpp-2509.25417v1.nxml-Table_1-Gene

Genes (20): APOE, B2M, CEBPD, CXCL12, CXCR4, DUSP1, FOXO3, GPNMB, HIF1A, HLA-DRA, HLA-DRB1, IGF1R, IL15, MERTK, PPARG, PTK2B, RGS1, SGK1, TBL1X, TGFBI
Column: nihpp-2509.25417v1.nxml-Table_2-Gene

Paper: PMC12622205
